Source: Rummagene, which extracts columns of genes from supplementary tables. Genes are given as human symbols even where the study used another organism, and not in the table's order.

Genes (31): ALOX5, BNIP3, CA9, CAPG, CAV1, CXCL2, CYBB, EPAS1, FTL, GDF15, HBA1, HIC1, HMOX1, IL33, IL6, LURAP1L, MAP3K5, MT3, MUC1, MYB, NCF2, NGB, NNMT, RB1, SAT1, SCD, SLC2A1, SLC40A1, TLR4, TNFAIP3, ZFP36
Column: 12885_2023_10688_MOESM4_ESM.xlsx-Sheet1-gene_t_G23_scale

Genes (247): ACACA, ACO1, ACSF2, ACSL3, ACSL4, ACVR1B, AGPAT3, AIFM2, AKR1C1, AKR1C2, AKR1C3, ALB, ALOX12, ALOX12B, ALOX15, ALOX15B, ALOX5, ALOXE3, ANGPTL7, ANO6, ARRDC3, ASNS, ATF3, ATF4, ATG13, ATG16L1, ATG3, ATG4D, ATG5, ATG7, ATM, ATP5MC3, ATP6V1G2, AURKA, BACH1, BAP1, BECN1, BID, BMAL1, BNIP3, BRD4, CA9, CAPG, CARS1, CAV1, CBS, CD44, CDKN1A, CDKN2A, CDO1, CEBPG, CHAC1, CHMP5, CHMP6, CISD1, CISD2, CRYAB, CS, CXCL2, CYBB, DDIT3, DDIT4, DNAJB6, DPP4, DRD4, DRD5, DUOX1, DUOX2, DUSP1, EGFR, EGLN2, EIF2AK4, EIF2S1, ELAVL1, EMC2, ENPP2, EPAS1, FADS2, FANCD2, FBXW7, FDFT1, FH, FLT3, FTH1, FTL, FTMT, G6PD, GABARAPL1, GABARAPL2, GABPB1, GCH1, GCLC, GCLM, GDF15, GLS2, GOT1, GPT2, GPX2, GPX4, GSS, HAMP, HAVCR1, HBA1, HELLS, HERPUD1, HIC1, HIF1A, HILPDA, HMGB1, HMGCR, HMOX1, HNF4A, HRAS, HSBP1, HSD17B11, HSF1, HSPA5, HSPB1, IDH1, IFNG, IL33, IL6, IREB2, ISCU, JDP2, JUN, KEAP1, KLHL24, KRAS, LAMP2, LONP1, LPCAT3, LPIN1, LURAP1L, MAFG, MAP1LC3A, MAP3K5, MAPK1, MAPK14, MAPK3, MAPK8, MAPK9, MIOX, MT1G, MT3, MTDH, MTOR, MUC1, MYB, NCF2, NCOA4, NF2, NFE2L2, NFS1, NGB, NNMT, NOS2, NOX1, NOX3, NOX4, NOX5, NQO1, NRAS, OTUB1, OXSR1, PANX1, PCK2, PEBP1, PGD, PHKG2, PIK3CA, PLIN2, PLIN4, PML, PRDX1, PRDX6, PRKAA1, PRKAA2, PROM2, PSAT1, PTGS2, RB1, RELA, RGS4, RIPK1, RPL8, RRM2, SAT1, SCD, SCP2, SELENOS, SESN2, SETD1B, SIRT1, SLC1A4, SLC1A5, SLC2A1, SLC2A12, SLC2A14, SLC2A3, SLC2A6, SLC2A8, SLC38A1, SLC3A2, SLC40A1, SLC7A11, SLC7A5, SNX4, SOCS1, SP1, SQLE, SQSTM1, SRC, SRXN1, STAT3, STEAP3, STMN1, TF, TFAP2C, TFR2, TFRC, TGFBR1, TLR4, TMBIM4, TNFAIP3, TP53, TP63, TRIB3, TSC22D3, TUBE1, TXNIP, TXNRD1, UBC, ULK1, ULK2, VDAC2, VEGFA, VLDLR, WIPI1, WIPI2, XBP1, YWHAE, YY1AP1, ZEB1, ZFP36, ZFP69B, ZNF419
Column: 12885_2023_10688_MOESM2_ESM.xlsx-Sheet1-ABCC1

Paper: PMC10007778
